Paper: PMC8379639
Gene lists read by software from the paper's tables and supplementary files (Rummagene). Names were converted to human gene symbols, whatever the organism studied; row order is not kept.

Column: 2401617.f1.docx-0-Autophagy-associated_genes
Caption: Supplementary Table 1: a total of 516 autophagy-associated genes obtained from GSEA and the HADb database  Click here for additional data file
Genes (523): ABL1, ACBD5, ACIN1, ACKR3, ACTRT1, ADAMTS7, AKR1E2, ALKBH5, ALPK1, AMBRA1, ANXA5, ANXA7, APOL1, ARNT, ARSA, ARSB, ASB2, ATF4, ATF6, ATG10, ATG101, ATG12, ATG13, ATG14, ATG16L1, ATG16L2, ATG2A, ATG2B, ATG3, ATG4A, ATG4B, ATG4C, ATG4D, ATG5, ATG7, ATG9A, ATG9B, ATIC, ATP13A2, ATP1B1, ATP5IF1, BAG1, BAG3, BAK1, BAX, BCL2, BCL2L1, BECN1, BECN2, BID, BIRC5, BIRC6, BLOC1S1, BNIP1, BNIP3, BNIP3L, BOC, C1orf210, C5, C9orf72, CA7, CALCB, CALCOCO2, CAMKK2, CANX, CAPN1, CAPN10, CAPN2, CAPNS1, CAPS, CASP1, CASP3, CASP4, CASP8, CCL2, CCR2, CD163L1, CD46, CD93, CDC37, CDKN1A, CDKN1B, CDKN2A, CFLAR, CHAF1B, CHMP2A, CHMP2B, CHMP3, CHMP4A, CHMP4B, CHMP4C, CHMP6, CHST3, CISD2, CLDN7, CLEC16A, CLN3, CLVS1, COX8A, CPA3, CRNKL1, CSPG5, CTSA, CTSB, CTSD, CTSL, CX3CL1, CXCR4, DAP, DAPK1, DAPK2, DDIT3, DIRAS3, DKKL1, DLC1, DNAAF2, DNAJB1, DNAJB9, DPF3, DRAM1, DRAM2, DYNLL1, DYNLL2, DZANK1, EDEM1, EEF2, EEF2K, EGFR, EI24, EIF2AK2, EIF2AK3, EIF2S1, EIF4EBP1, EIF4G1, ELAPOR1, EMC6, EPG5, EPM2A, ERBB2, ERN1, ERO1A, EVA1A, EVA1B, FABP1, FADD, FAM131B, FAM13B, FANCC, FANCF, FANCL, FAS, FBXO7, FCGR3B, FGF14, FGF7, FGFBP1, FIS1, FKBP1A, FKBP1B, FNBP1L, FOS, FOXO1, FOXO3, FUNDC1, FUNDC2, FXR2, GAA, GABARAP, GABARAPL1, GABARAPL2, GABRA5, GAPDH, GDF5, GMIP, GNAI3, GOPC, GRID1, GRID2, H3C1, H3C10, H3C11, H3C12, H3C2, H3C3, H3C4, H3C6, H3C7, H3C8, HAP1, HAPLN1, HCAR1, HDAC1, HDAC6, HGS, HIF1A, HILPDA, HK2, HMGB1, HPR, HSF2BP, HSP90AA1, HSP90AB1, HSPA5, HSPA8, HSPB8, IFI16, IFNG, IHO1, IKBKB, IKBKE, IL24, ILRUN, IPPK, IRGM, IST1, ITGA3, ITGA6, ITGB1, ITGB4, ITPKC, ITPR1, KCNK3, KCNQ1, KIAA1549L, KIF5B, KLHL24, KRCC1, KRT15, KRT73, LAMP1, LAMP2, LAMTOR1, LAMTOR2, LAMTOR3, LAMTOR4, LAMTOR5, LARP1B, LENG9, LGALS8, LIX1, LIX1L, LMCD1, LRRK2, LRSAM1, LSM4, MAP1A, MAP1LC3A, MAP1LC3B, MAP1LC3B2, MAP1LC3C, MAP1S, MAP2K1, MAP2K7, MAP3K12, MAPK1, MAPK3, MAPK8, MAPK8IP1, MAPK9, MARK2, MBD5, MBTPS2, MDH1, MEX3C, MFN1, MFN2, MLST8, MRPS10, MRPS2, MSTN, MTERF3, MTMR14, MTMR3, MTOR, MTSS1, MVB12A, MYC, MYH11, MYLK, MYOM1, NAF1, NAMPT, NBR1, NCKAP1, NDUFB9, NEFM, NFE2L2, NFKB1, NHLRC1, NKX2-3, NLRC4, NME2, NPC1, NR2C2, NRBF2, NRG1, NRG2, NRG3, NTHL1, NUP93, OBSCN, OPTN, P2RX5, P4HB, PACS2, PARK7, PARP1, PDK1, PDK4, PEA15, PELP1, PEX13, PEX14, PEX3, PFKP, PGK2, PHF23, PHYHIP, PI4K2A, PIK3C3, PIK3CA, PIK3CB, PIK3R4, PINK1, PLEKHM1, PLOD2, PNPO, PPARGC1A, PPP1R15A, PPY, PRKAA1, PRKAA2, PRKAB1, PRKAB2, PRKAG1, PRKAG2, PRKAG3, PRKAR1A, PRKCD, PRKCQ, PRKD2, PRKG1, PRKN, PSEN1, PTEN, PTK6, PTPN22, RAB11A, RAB12, RAB1A, RAB1B, RAB23, RAB24, RAB33B, RAB5A, RAB7A, RAC1, RACK1, RAF1, RB1, RB1CC1, RBIS, RBM18, REEP2, RELA, REP15, RETREG1, RFWD3, RGS19, RHEB, RIMS3, RNF185, RNF41, RPS27A, RPS6KB1, RPTOR, RRAGA, RRAGB, RRAGC, RRAGD, RUBCN, S100A8, S100A9, SAR1A, SCN1A, SERPINA1, SERPINB10, SESN2, SFRP4, SH3GLB1, SIRT1, SIRT2, SLC1A3, SLC1A4, SLC22A3, SLC25A19, SLC35B3, SLC35C1, SLC37A4, SLC6A1, SLCO1A2, SMURF1, SNAP29, SNAPIN, SNF8, SNRPB, SNRPB2, SNRPD1, SNRPF, SNTG1, SNX14, SPATA18, SPHK1, SPNS1, SQSTM1, SRPX, ST13, STAM, STAM2, STAT2, STBD1, STK11, STK32A, STOM, STX12, STX17, SUPT20H, SUPT3H, TBC1D17, TBC1D25, TBC1D5, TBK1, TCIRG1, TEAD4, TECPR1, TECPR2, TEX38, TFEB, TIGAR, TM9SF1, TMBIM6, TMEM203, TMEM208, TMEM39A, TMEM39B, TMEM59, TMEM74, TNFSF10, TNIK, TOLLIP, TOMM20, TOMM22, TOMM40, TOMM5, TOMM6, TOMM7, TOMM70, TP53, TP53INP1, TP53INP2, TP63, TP73, TRAPPC8, TREM1, TRIM17, TRIM5, TSC1, TSC2, TSG101, TUSC1, TXLNA, UBA52, UBB, UBC, UBQLN1, UBQLN2, UBQLN4, ULK1, ULK2, ULK3, USP10, USP13, USP30, UVRAG, VAMP3, VAMP7, VAMP8, VDAC1, VEGFA, VIPAS39, VMP1, VPS11, VPS16, VPS18, VPS25, VPS28, VPS33A, VPS33B, VPS36, VPS37A, VPS37B, VPS37C, VPS37D, VPS39, VPS41, VPS4A, VPS4B, VTA1, VTI1A, VTI1B, WDFY3, WDR45, WDR45B, WIPI1, WIPI2, XBP1, YIPF1, ZCCHC17, ZFYVE1, ZKSCAN3, ZNF189, ZNF593, ZNF681
